Source: Rummagene, which extracts columns of genes from supplementary tables. Genes are given as human symbols even where the study used another organism, and not in the table's order.

Genes (31): CASP3, BCL2L11, CASP6, CCL5, CD80, CDK4, BIRC3, CCNB1, BBC3, CASP9, BCAM, CCND1, BCL2, CDK1, BRCA2, BAX, CCNE2, CA1, BSG, CA2, BRCA1, CDC42, C5AR1, BIRC5, CAT, CD28, BCL2A1, CCR2, CCNE1, CCL2, CCND2
Column: NIHMS1991150-supplement-Supplementary_Data.pdf-0-BAK1

Genes (36): DDIT3, CYP1A1, CYCS, EDN1, CYP7A1, CHI3L1, CXCL9, EEF1A2, CISH, EGR1, CYP1B1, CFLAR, EIF6, CYP19A1, CREB1, ERBB2, COL9A1, E2F1, CRP, ESR1, ERCC1, COL2A1, DUSP10, CDK7, ECE1, CDKN1A, DUOX2, CISD1, CXCL8, CXCL11, ELAVL1, CREBZF, DAPK1, CDKN1B, EIF2S1, CTNNB1
Column: NIHMS1991150-supplement-Supplementary_Data.pdf-1-CDK6

Genes (35): FOXO1, IL17B, IL1A, HPN, IL5, MTOR, G3BP1, IGF1R, INS, GCH1, F3, HIF1A, FOXC2, FAS, GJA1, FOXO3, ITGB3, IGF2, HERC5, IRF1, ICAM1, HHIP, GLI1, IRS1, H2AX, FGFR1, IL1B, GDF15, HGS, IL6, ITGAV, GSK3B, IL10, FOS, ITGB1
Column: NIHMS1991150-supplement-Supplementary_Data.pdf-2-ESR2

Genes (27): NAMPT, MAPK14, MMP9, KLF10, MAPK3, MAPK8, MYC, KLRK1, MMP2, MPO, MMP3, MAPK1, LIPE, LDLR, MUC5AC, LPIN1, MAP2K4, MCL1, MALT1, KRAS, MGAM, MFN2, MMP13, MTOR, LMNA, MAT2B, JUN
Column: NIHMS1991150-supplement-Supplementary_Data.pdf-3-JAK1

Genes (33): PECAM1, NFE2L2, PPARA, PMAIP1, PCCA, PLXNA2, PPARG, PON1, PLAUR, NR1H4, PAPPA, NOS3, PNPLA2, NQO2, PLAT, NFKBIA, NTRK1, NQO1, ODC1, PIK3CA, PIAS3, NR1H3, NOS2, PLXNB1, NOTCH1, PPP1R13B, PLAU, NFKB1, NCOA2, PPARGC1A, PLA2G7, PIK3C3, PELP1
Column: NIHMS1991150-supplement-Supplementary_Data.pdf-4-NCF1

Genes (34): PRKACA, RAC1, PRKCB, PROS1, REN, RPS19BP1, SCARB1, RELA, SLC10A2, REST, SIRT2, PRKCD, RASSF1, PTGS2, SERPINF2, PRKD1, PTGES3, RUNX1T1, RB1, PRKN, PTEN, PTGS1, RPS6KB1, RPS6, SELE, SIRT1, RECK, PTPN11, SLC12A3, SHH, PRKAG2, PRKCA, RPE, PRKAB1
Column: NIHMS1991150-supplement-Supplementary_Data.pdf-5-PRKAA1

Genes (35): PRKACA, AP1S2, VEGFA, IL1B, MYC, ZMYM2, LRP1, XRCC1, PLXNB1, CAT, CRISP1, IL2, MCAT, PLXNA2, VCAM1, PTGS1, IRF1, CD4, HRAS, XIAP, HAS2, POR, IL6, EFNA1, ESR1, INTU, KRT12, COL9A1, XRCC6, COMP, APOB, XDH, NCOA2, UROD, LIAS
Column: NIHMS1991150-supplement-Supplementary_Data.pdf-6-UGT1A6

Genes (34): BAD, UROD, AHR, ABCA1, ACP3, ABCD1, ABCC2, ACACA, AR, AASDHPPT, AURKB, ACHE, ALDH1A1, ABCB1, RXRA, AKR1B1, BAG3, AHSA1, AKT1, SULT1A3, ADAM9, ABCG2, STS, SFTPA1, AVP, ALOX15, XIAP, ALOX5, APOB, BAX, ADRB2, APP, AURKA, ALB
Column: NIHMS1991150-supplement-Supplementary_Data.pdf-7-PTGS2

Genes (32): CASP9, CASP8, CD40LG, CCNB1, CISH, BCL2, COPS6, CHUK, COMP, CDKN1A, CTSD, CHEK2, CCND1, BCL2L1, COL1A1, COL9A1, CDH1, CD8A, CRP, CCL2, CASP3, BIRC5, BRAF, CNR1, CLDN2, CLDN4, COL3A1, CTNNB1, CRISP1, CAV1, CTTN, BCL2L11
Column: NIHMS1991150-supplement-Supplementary_Data.pdf-8-BBS9

Genes (34): CYP1A1, EGR1, CXCL10, F2, EIF6, ERBB3, ERBB2, E2F2, GABRA1, GABPA, CYP1B1, EPCAM, ELK1, FOS, DUOX2, CXCR4, F3, CYP2E1, DCAF5, CYP3A4, EP300, CXCL11, GDE1, CXCL2, F7, CXCL8, EGF, DPP4, GBA3, EXOG, ESR2, EGFR, CYP1A2, E2F1
Column: NIHMS1991150-supplement-Supplementary_Data.pdf-9-CXCL10

Genes (31): HSPA5, HSPA4, IL10, HIF1A, JUN, LDLR, IL1B, IL1A, KCNH2, GSTP1, IQGAP1, IGF2, IL2, GSTM2, IFNG, HSPB1, ICAM1, JAK2, IGFBP3, KRAS, IL6, INSR, HMOX1, GPER1, KRT12, HAS2, HSPA1A, GSTM1, IRF1, LRP1, HERC5
Column: NIHMS1991150-supplement-Supplementary_Data.pdf-10-GJA1

Genes (31): ODC1, NQO1, MMP9, MET, MAPK14, NCF1, NOS3, MGAM, MMP1, MPO, NCOA2, MMP2, MCL1, NOTCH1, NR1I2, MAOB, MMP3, PAICS, MYC, NFE2L2, MAPK1, NAT2, PARP1, AP1S2, NAT1, NR1I3, MAPK3, NUMBL, MTOR, MUC1, NFKBIA
Column: NIHMS1991150-supplement-Supplementary_Data.pdf-11-MAMLD1

Genes (33): SDS, RASSF1, PRKACA, PLAT, PPARD, PPP1R13B, PTGER3, PSMD3, PRSS1, PPARG, PIK3CA, PLXNB1, PON2, RUNX2, PIK3CG, PRKCB, RAF1, RUNX1T1, PIR, PTGS2, PPARA, RB1, SCN5A, PTGS1, RELA, PTEN, PRKCA, PLAU, POSTN, RXRA, POR, SELE, PLXNA2
Column: NIHMS1991150-supplement-Supplementary_Data.pdf-12-PCCA

Genes (32): TNF, TOP2A, SULT1E1, THBD, THBS1, SLC12A2, SRC, SOD1, TNFRSF10B, SP1, SPP1, TRIM37, TOP1, SERPINF2, TP73, TNNT1, TGFB1, SNAI1, TRPV6, TYR, SLC47A1, TLR4, TP53, STMN1, SHH, SFTPA1, TCF7L2, STUB1, UGT1A1, TTR, STAT3, SERPINE1
Column: NIHMS1991150-supplement-Supplementary_Data.pdf-13-SERPINB5

Genes (32): CCNA2, ESR1, GLA, EPO, MGP, XIAP, MUC3A, KRAS, LRBA, GABRA1, VEGFA, ZMYM2, XDH, IRS1, ANXA13, FLVCR1, MAP2K7, MAPK14, ADRB2, ADRB1, ACSM3, IRF1, BGLAP, AKT1, AOC2, VCAM1, LRP1, USF2, BCL2, HLA-B, DUOXA1, UROD
Column: NIHMS1991150-supplement-Supplementary_Data.pdf-14-UGT1A9

Genes (35): RXRA, PON1, SCD5, RTN2, TIMP2, PTGS2, RAF1, SLC9A6, PIM1, SLIT3, PRDX2, NGF, PTGS1, OPN1SW, PLXNB1, TAC4, TIMP3, PTGDR, SLIT1, SLCO1B1, SLCO1B3, SCN5A, NTRK1, PKIA, SULT1A1, UROD, TIMP1, SLIT2, NR1H3, SLC6A4, NCOA1, PROC, PDE3A, TNFSF10, XIAP
Column: NIHMS1991150-supplement-Supplementary_Data.pdf-15-MUC6

Paper: PMC11107911
